Paper: PMC8584061
Gene lists read by software from the paper's tables and supplementary files (Rummagene). Names were converted to human gene symbols, whatever the organism studied; row order is not kept.

Column: ijms-22-11659.nxml--Kinase_Target
Caption: some of them showed promising anticancer activity in clinical trial studies (Table 2 and **Table 3**)  Drug resistance results based on GDSC drug treatment data and the substructure mutationsALKBMXBRAFDDR1EGFRERBB4FLT1FLT3IGF1RJAK1JAK3KDRKITLCKLTKNTRK1NTRK3PDGFRAPDGFRBRETROS1SYK
Genes (22): DDR1, FLT3, NTRK1, PDGFRA, NTRK3, KDR, FLT1, PDGFRB, IGF1R, ROS1, LTK, BMX, BRAF, RET, SYK, JAK1, JAK3, ALK, LCK, EGFR, ERBB4, KIT
